Paper: PMC1277830
Gene lists read by software from the paper's tables and supplementary files (Rummagene). Names were converted to human gene symbols, whatever the organism studied; row order is not kept.

Column: 1475-2867-5-30.nxml--Alternate_name
Caption: quite different with respect to gene locus, amino acid sequence, structure and substrate (Table **1**)  Gene locus and tissue distribution of ABC transportersABCB1, P-GPABCC1ABCC2, cMOATABCC3ABCC4ABCC5ABCC6ABCC10ABCC11ABCG2, MXR1, ABCP
Genes (7): ABCC1 ABCC10 ABCC11 ABCC3 ABCC4 ABCC5 ABCC6
